Paper: PMC5356876
Source: Rummagene, which extracts columns of genes from supplementary tables. Genes are given as human symbols even where the study used another organism, and not in the table's order.

Column: oncotarget-08-3206-s004.docx-0-eprosartan
Genes (116): ABHD2 ALDH3A1 APOBEC1 ARHGEF28 ARSJ ASXL1 BACE2 BCL2L14 BMP4 BTG3 C3orf52 CD44 CD55 CDC42EP2 CEMIP CES1 CKAP4 CLTB CPS1 CREB3L1 CRYM CTSA CTSE CYP39A1 DHX35 DIDO1 DKK4 DMD DSG3 DUSP4 DUSP6 E2F1 ECM1 EFNB2 ENPP1 EPS8L1 ERN2 FADS3 FAIM2 FHL2 GDPD5 GNAS HGD HOXB3 HOXB5 HOXB6 HOXB7 HOXB9 IL1A IL33 ITGB6 KCNK1 KLK11 KLK6 KNG1 KRT6B KRT7 L1TD1 LAMC2 LIMA1 LRRC8E LYZ MAP3K5 MB ME1 MIA3 MLPH MMP7 MSX2 MUC2 NAAA NELFCD NINL NPEPL1 NT5E OSER1 OTUB2 PHLDA1 PIPOX PLAGL2 PLEK2 POFUT1 PTGER2 PTPN13 RAB29 RASAL1 RBL1 RBMS1 REEP1 RHOBTB3 RHOD S100A14 SCRN1 SELE SERPINA1 SERPINB1 SERPINE2 SLC26A3 SLC35A1 SLC6A14 SORBS1 ST6GAL1 SULT2B1 TBX3 TBXAS1 TCIM TCN1 TFF1 TFF3 TMEM74B TNS3 TRIM16 TTC9 VAV2 ZBTB10 ZFTA

Column: oncotarget-08-3206-s004.docx-0-irbesartan
Genes (128): ABCC3 ABHD2 ACSF2 APOBEC1 ARHGEF28 BCL2L14 BTG3 C3orf52 C4BPB CA8 CADM1 CBLC CD44 CD55 CDC42EP2 CELF2 CEMIP CKAP4 COL17A1 CPD CPS1 CREB3L1 CRYM CSNK1E CTSE CTSV CYP39A1 CYP3A5 DKK1 DKK4 DSG3 DSN1 DUSP4 DUSP6 DYRK4 EFNB2 EHHADH ENPP1 EPB41L2 EPHB3 EPS8L1 FAIM2 FHL2 FLRT3 FOXK2 FTH1 GALNT10 GMDS GZMB HDGFL3 HGD HOXB3 HOXB5 HOXB6 HOXB7 HOXB9 IL23A IL33 KANSL1L KCNAB2 KLK10 KLK6 KLK7 KRT6B KRT7 L1TD1 LAMC2 LRRC8E LYZ MAP2K6 MAP3K5 MARCHF3 ME1 MERTK MIA3 MLPH MSX2 MTHFD2L MUC2 MYRF NAAA NEDD9 NEU1 NMNAT2 NT5E NUP210 OSER1 OTUB2 PAPSS2 PARVB PHLDA1 PITX1 PLA2G3 PLEK2 RASAL1 RBL1 RBMS1 REEP1 RHOD SCRN1 SELE SERPINA1 SERPINB1 SERPINB5 SERPINB6 SERPINE2 SLC26A2 SLC26A3 SLC35A1 SLC6A14 SORBS1 SPINK4 ST6GAL1 TBC1D9 TBX3 TBXAS1 TCF12 TCN1 TFF1 TFF3 TGFBI TNIK TNS3 TRIM16 TTC9 VAV2 ZBTB10 ZNHIT1

Column: oncotarget-08-3206-s004.docx-0-losartan
Genes (123): ABCC3 ABHD2 ACSF2 APOBEC1 ARHGEF28 ARL1 ARSJ ASAP1 ASXL1 BACE2 BCL2L14 BIN1 BMP4 C11orf71 C3orf52 C4BPB CA9 CACNA1C CBLC CD44 CD55 CELF2 CEMIP CES1 CKAP4 COL17A1 CPD CREB3L1 CSNK1E CTSA CTSE CTSV CYP3A5 DKK1 DSG3 DUSP4 DYRK4 ECM1 EHHADH EPB41L2 EPHB3 EPS8L1 ERN2 FABP3 FADS1 FADS3 FAM169A FCGBP FHL2 FOXK2 FTH1 GDPD5 GMDS GNAS HDGFL3 HGD HOXB3 HOXB5 HOXB6 HOXB7 HOXB8 HOXB9 HYAL1 IL23A IL33 ITGB6 KANSL1L KNG1 KRT6B L1TD1 LIMA1 LPAR6 LYZ MAP3K5 MARCHF3 MB ME1 MSX2 MTHFD2L MUC2 NAAA NEDD9 NEU1 NINL NMNAT2 NPEPL1 OSER1 PAPSS2 PARVB PCDH9 PHLDA1 PIPOX PITX1 PLAGL2 POFUT1 PPP1R3D PTGER2 PTPN13 RAB29 RBMS1 REEP1 RHOBTB3 RHOD SCPEP1 SCRN1 SDHAF3 SERPINB5 SLC14A1 SLC26A2 SPINK4 ST6GAL1 TBC1D9 TBXAS1 TCF7L2 TFF1 TFF3 TMEM74B TNIK TRIM16 UAP1 WASF3 ZBTB10 ZFTA

Column: oncotarget-08-3206-s004.docx-0-olmesartan
Genes (129): ABCC3 ABHD2 ALDH3A1 APOBEC1 ARHGEF28 ARSJ ASAP1 BCL2L14 BIN1 BMP4 BTG3 C11orf71 C3orf52 C4BPB CA9 CACNA1C CADM1 CBLC CD44 CD55 CELF2 CEMIP CKAP4 CLTB COL17A1 CPS1 CRYM CTSE CYP39A1 CYP3A5 DHX35 DSG3 DSN1 DUSP4 DUSP6 DYRK4 E2F1 EFNB2 EGLN3 EHHADH ENPP1 EPHB3 EPS8L1 FABP3 FADS1 GDPD5 GID8 GMDS GZMB HDGFL3 HGD HOXB3 HOXB5 HOXB6 HOXB7 HOXB9 HYAL1 IL33 KANSL1L KCNAB2 KLK10 KLK11 KLK6 KLK7 KLK8 KNG1 KRT6B KRT7 LIMA1 LPAR6 LYZ MAP3K5 MARCHF3 ME1 MERTK MIA3 MMP7 MSX2 MUC2 MYRF NAAA NEDD9 NELFCD NEU1 NMNAT2 NPEPL1 NT5E NUP210 OTUB2 PARVB PCDH9 PIPOX PITX1 PLEK2 POFUT1 PTGER2 RAB29 RASAL1 RBL1 RBMS1 REEP1 RHOBTB3 S100A14 SCRN1 SELE SERPINA1 SERPINB5 SERPINB6 SERPINE2 SLC26A2 SLC35A1 SLC6A14 SORBS1 SPINK4 SULT2B1 TBC1D9 TBX3 TCF12 TCF7L2 TFF1 TFF3 TNIK TNS3 TOX TRIM16 TTC9 WASF3 ZBTB10 ZNHIT1

Column: oncotarget-08-3206.nxml--Gene_Symbol
Caption: towards the negative connection scores of these drugs, we obtained lists of 117, 129, 12**4**  The list of 34 contributive genes common to the 4 ARB drugsABHD2APOBEC1BCL2L14C3orf52CD44CD55CKAP4CTSEDSG3DUSP4EPS8L1HGDHOXB3HOXB5HOXB6HOXB7HOXB9IL33KIAA1199KRT6BLYZMAP3K5ME1MSX2MUC2NAAARBMS1REEP1RGNEFSCRN1TFF1TFF3TRIM16ZBTB10
Genes (34): ABHD2 APOBEC1 ARHGEF28 BCL2L14 C3orf52 CD44 CD55 CEMIP CKAP4 CTSE DSG3 DUSP4 EPS8L1 HGD HOXB3 HOXB5 HOXB6 HOXB7 HOXB9 IL33 KRT6B LYZ MAP3K5 ME1 MSX2 MUC2 NAAA RBMS1 REEP1 SCRN1 TFF1 TFF3 TRIM16 ZBTB10

Column: oncotarget-08-3206-s003.docx-0-Symbol
Caption: unique annotated genes, showed upregulation in 133 genes and downregulation in 68 genes (see **Supplementary Table S2**)
Genes (132): ABHD2 ALDH3A1 APOBEC1 ARHGEF28 ARL1 ARSJ BACE2 BCL2L14 BMP4 C3orf52 C4BPB CA8 CA9 CACNA1C CANT1 CBLC CD44 CD55 CDC42EP2 CELF2 CEMIP CKAP4 CLTB COL17A1 CPS1 CREB3L1 CRYM CSNK1E CTSE CYP39A1 CYP3A5 DKK1 DKK4 DSG3 DUSP4 DUSP6 DYRK4 ECM1 EFNB2 EGLN3 EHHADH EPB41L2 EPHB3 EPS8L1 ERN2 FAIM2 FAM169A FCGBP FHL2 FLRT3 GALNT10 GMDS HGD HOXB3 HOXB5 HOXB6 HOXB7 HOXB8 HOXB9 HYAL1 IL1A IL23A IL33 ITGB6 KANSL1L KCNK1 KCNN4 KLK10 KLK11 KLK6 KLK7 KLK8 KRT6A KRT6B KRT7 L1TD1 LAMC2 LIMA1 LPAR6 LRRC8E LYZ MAP2K6 MAP3K5 MARCHF3 MB ME1 MIA3 MLPH MMP7 MSX2 MUC2 MYRF NEDD9 NPDC1 NT5E OTUB2 PAPSS2 PHLDA1 PITX1 PLA2G3 PLEK2 PTGER2 PTPN13 RASAL1 RHOBTB3 S100A14 SDHAF3 SERPINA1 SERPINB1 SERPINB5 SERPINB6 SERPINE2 SLC14A1 SLC35A1 SLC6A14 SPINK4 SULT2B1 TBX3 TBXAS1 TCF12 TCF7L2 TCIM TCN1 TFF1 TFF3 TGFBI TNIK TOX TRIM16 TTC9 UAP1 ZNHIT1

Column: oncotarget-08-3206-s003.docx-1-Symbol
Caption: unique annotated genes, showed upregulation in 133 genes and downregulation in 68 genes (see **Supplementary Table S2**)
Genes (68): ACSF2 ASAP1 ASXL1 BIN1 BTG3 C11orf71 CADM1 CES1 CPD CTSA CTSV DHX35 DIDO1 DMD DSN1 E2F1 ENPP1 FABP3 FADS1 FADS3 FOXK2 FTH1 GDPD5 GID8 GNAS GZMB HDGFL3 KCNAB2 KNG1 LY6E MERTK MTHFD2L NAAA NELFCD NEU1 NINL NMNAT2 NPEPL1 NUP210 OSER1 PARVB PCDH9 PIPOX PLAGL2 POFUT1 PPP1R3D RAB29 RBL1 RBMS1 REEP1 RHOD SCPEP1 SCRN1 SELE SIRPA SLC22A4 SLC26A2 SLC26A3 SORBS1 ST6GAL1 TBC1D9 TMEM74B TNS3 VAV2 WASF3 ZBTB10 ZFTA ZNF813

Column: oncotarget-08-3206-s002.docx-1-GeneName
Caption: combining significant genes from the results of differential analysis of the selected datasets (see **Supplementary Table S1**)
Genes (201): ABCC3 ABHD2 ACSF2 ALDH3A1 APOBEC1 ARHGEF28 ARL1 ARSJ ASAP1 ASXL1 BACE2 BCL2L14 BIN1 BMP4 BTG3 C11orf71 C3orf52 C4BPB CA8 CA9 CACNA1C CADM1 CANT1 CBLC CD44 CD55 CDC42EP2 CELF2 CEMIP CES1 CKAP4 CLTB COL17A1 CPD CPS1 CREB3L1 CRYM CSNK1E CTSA CTSE CTSV CYP39A1 CYP3A5 DHX35 DIDO1 DKK1 DKK4 DMD DSG3 DSN1 DUSP4 DUSP6 DYRK4 E2F1 ECM1 EFNB2 EGLN3 EHHADH ENPP1 EPB41L2 EPHB3 EPS8L1 ERN2 FABP3 FADS1 FADS3 FAIM2 FAM169A FCGBP FHL2 FLRT3 FOXK2 FTH1 GALNT10 GDPD5 GID8 GMDS GNAS GZMB HDGFL3 HGD HOXB3 HOXB5 HOXB6 HOXB7 HOXB8 HOXB9 HYAL1 IL1A IL23A IL33 ITGB6 KANSL1L KCNAB2 KCNK1 KCNN4 KLK10 KLK11 KLK6 KLK7 KLK8 KNG1 KRT6A KRT6B KRT7 L1TD1 LAMC2 LIMA1 LPAR6 LRRC8E LY6E LYZ MAP2K6 MAP3K5 MARCHF3 MB ME1 MERTK MIA3 MLPH MMP7 MSX2 MTHFD2L MUC2 MYRF NAAA NEDD9 NELFCD NEU1 NINL NMNAT2 NPDC1 NPEPL1 NT5E NUP210 OSER1 OTUB2 PAPSS2 PARVB PCDH9 PHLDA1 PIPOX PITX1 PLA2G3 PLAGL2 PLEK2 POFUT1 PPP1R3D PTGER2 PTPN13 RAB29 RASAL1 RBL1 RBMS1 REEP1 RHOBTB3 RHOD S100A14 SCPEP1 SCRN1 SDHAF3 SELE SERPINA1 SERPINB1 SERPINB5 SERPINB6 SERPINE2 SIRPA SLC14A1 SLC22A4 SLC26A2 SLC26A3 SLC35A1 SLC6A14 SORBS1 SPINK4 ST6GAL1 SULT2B1 TBC1D9 TBX3 TBXAS1 TCF12 TCF7L2 TCIM TCN1 TFF1 TFF3 TGFBI TMEM74B TNIK TNS3 TOX TRIM16 TTC9 UAP1 VAV2 WASF3 ZBTB10 ZFTA ZNF813 ZNHIT1
